Source: Rummagene, which extracts columns of genes from supplementary tables. Genes are given as human symbols even where the study used another organism, and not in the table's order.

Genes (6): CXCL8, IL10, IL13, IL2, IL4, IL6
Column: ijms-24-00768.nxml--Cytokine
Caption: IFNγ, IL2, IL6, IL8, IL10, IL13 and TNFα in both inflamed and non-inflamed conditions (**Table 1**)  p-values are given as the result of a Friedman test followed by post-hoc Dunn’s test without correction (p) and with correction (adj. p) comparing the mean cytokine concentrations of 10 biological repeats. CTRL = Control medium, INFL = Control medium and inflammatory mix, HA = medium containing 100 mM acetate, INFL + HA = medium containing 100 mM acetate and inflammatory mixIFNyAdj. pIL1bIL2IL4IL6IL8IL10IL12p70IL13TNFα

Paper: PMC9821118
